Source: Rummagene, which extracts columns of genes from supplementary tables. Genes are given as human symbols even where the study used another organism, and not in the table's order.

Genes (5): RECQL, RECQL5, RECQL4, DHX9, DNA2
Column: 1471-2180-9-79.nxml--Gene_symbol
Caption: and PCR product size information for real-time quantitative PCR validation are listed in Table **4**  Primer information for real-time qPCRPT3-inducible genesPCNAPOLD1RFC3RFC4RFC5RPA1RPA2Reference genesACTBGAPDH

Paper: PMC2685399
